Paper: PMC7047130
Gene lists read by software from the paper's tables and supplementary files (Rummagene). Names were converted to human gene symbols, whatever the organism studied; row order is not kept.

Column: fbioe-08-00082.nxml--GENES
Caption: cells with ≥10 protein interactions are: TP53, FOS, JUN, EGR1, HIST2H2AC, and FOSB (see **Table 2**)  List of genes extracted from the downregulated genes (<-2 fold) in the bioprinted MCF7 cells RNA seq analysis, this table contains only genes with ≥5 number of edges, network diagram depicted in Supplement Information I, Figure S5TP53FOSJUNEGR1HIST2H2ACFOSBMYCEGR2KIF20AATF3HMMRNR4A1CTGF
Genes (21): AKR1C3, CD44, CYP1A1, CYP1B1, EGFR, HMOX1, ICAM1, IL6, ITGAV, NQO1, PPARG, PSMD1, PSME4, UGT1A1, UGT1A10, UGT1A3, UGT1A4, UGT1A6, UGT1A7, UGT1A8, UGT1A9

Column: fbioe-08-00082.nxml--GENE
Genes (13): ATF3, CCN2, EGR1, EGR2, FOS, FOSB, H2AC20, HMMR, JUN, KIF20A, MYC, NR4A1, TP53
